Paper: PMC11752982
Gene lists read by software from the paper's tables and supplementary files (Rummagene). Names were converted to human gene symbols, whatever the organism studied; row order is not kept.

Column: MDS-40-77-s002.xlsx-coloc_abf_loc2_PP-Gene_ID
Genes (14): ACTN2, ARID4B, COA6, EDARADD, ERO1B, GGPS1, HEATR1, IRF2BP2, LGALS8, LYST, NID1, RBM34, TARBP1, TBCE

Column: MDS-40-77-s010.docx-2-Gene
Genes (5): BST1, GBA1, LRRK2, SNCA, TMEM175
